Paper: PMC4461867
Gene lists read by software from the paper's tables and supplementary files (Rummagene). Names were converted to human gene symbols, whatever the organism studied; row order is not kept.

Column: v1.xml-Table_2-Unnamed_6
Genes (5): CD40LG, EXOSC1, EXOSC9, PMEL, PSMD8
